Gene lists read by software from the paper's tables and supplementary files (Rummagene). Names were converted to human gene symbols, whatever the organism studied; row order is not kept.

Genes (9): LST1, ACTB, CYP4F2, OLFM4, DUOXA2, IFI6, TFF3, TLR4, CCL20
Column: 13567_2020_Article_768.nxml--Gene_symbol
Caption: of 9 genes (n = 6 for each comparison: resistant vs susceptible at 0, **1**)  List of target genes for qRT-PCR validation and assay IDs according to the manufacturerACTBCYP4F2DUOXA2CCL20IFI6LST1NKX6-3OLFM4TFF3TLR4

Paper: PMC7074999
